Paper: PMC6201382 (part 2 of 2)
Source: Rummagene, which extracts columns of genes from supplementary tables. Genes are given as human symbols even where the study used another organism, and not in the table's order.

Column: JCMM-22-5743-s006.xlsx-GSE56807-Gene
Caption: normal samples. Significant DEGs were then filtered out from each GEO data set (Table **S2**)  Click here for additional data file
Genes (1586): PALD1 COL20A1 DOCK11 EVA1B SYT2 TPSG1 CALD1 CEP55 IFNGR1 DSG3 ADGRA1 VIL1 PNPT1 VNN1 CYP2B6 DCST1 PPHLN1 KLHL23 ATE1 H2AZ1 APOO TRNP1 TMEM65 NXPH4 COX11 B4GALNT2 EDNRA TIGD2 RBMXL3 RAE1 GPR6 SMIM5 MAFA GPNMB SCNN1G HHLA2 PRPF40A XYLT2 LTB LIME1 CPN1 SHH ZCCHC3 RECQL ARHGEF38 CSNK1G3 KIF14 GUCA2B ELOVL5 PHOSPHO2 RAC1 SLC5A1 PEAK3 COMMD8 OGN BBC3 C19orf25 SEPTIN7 HRK AK2 NIPSNAP3A ISY1 KCNE5 ADSL KREMEN2 PTGDR2 WDR89 GALNT1 ZNF143 PCP2 RPAP3 FKTN USP9Y PHTF2 RAB8B REEP3 GNE S100A10 SH3TC1 THNSL1 SRFBP1 ZNF280C HHIPL2 SNORC DBH STYX GSTCD LYAR BRCA2 NT5E FGD6 LCN9 COL23A1 ACSM6 ATL3 KCNE3 QTMAN NUP37 TSGA10IP HDC COL9A3 GLIS1 SELENON SOX10 MUSTN1 MS4A4A SLC26A2 LHX4 BRI3 VENTX LBX1 PIMREG GTF2H5 AK4 RTP1 HMGA1 ASCC3 EEF1A2 PDE3A GUCY1A1 GATA5 LRRC56 SSTR2 AGR3 FANCF LTF NDFIP2 WDR36 ZNF185 MSH2 CHAD OLIG2 NKX2-5 GJC2 PSPN UBA6 DMRTB1 SLC46A3 USPL1 CSTF2T CALM2 DNAAF3 ADK PAX7 RPS6 ADGRL4 WNT8B DHRS4 C1GALT1C1 TIGAR B3GAT1 CUL2 WNT9B ARPC1B SLC3A1 IRX5 TRAPPC4 IGSF9 B3GLCT TRIM50 LRIF1 SKIL TUBA3C HMGXB4 C12orf60 EVC COP1 VCAM1 GPR173 TMEM179 SLC30A8 SRRM3 WASHC4 SLMAP LACTB2 PLS1 NR2C1 TNFRSF8 APOC4 IL18 MRPL15 LCE2D LSM6 CLCNKA NKX2-8 NXF2 LXN UCMA TMEM169 MRPL24 ZNF525 IGSF9B STIP1 KRR1 SLC5A5 NKX6-2 PSMB8 MCM5 DLGAP5 MAP7D2 MANEAL CLDN9 PPP1R1B A1CF SLC28A3 FABP1 STARD3NL SLC26A9 ZNF426 XPO1 ZFY FOXE1 ACE2 LBHD1 TNFSF10 DCTPP1 LYPLA1 SPTBN5 APP ANKEF1 CYBB AKR7A3 HGF HRH2 PEX2 RPS18 SCML1 RALB ATP6V1C1 ANP32B REX1BD NREP FANCI IP6K3 TH C4orf33 NEU4 GPX8 MOGAT2 LCE1D LAIR2 PNPLA1 TMEM67 TPSD1 SYT12 ESPNL TUBB4A CALML4 CDCA7 KCTD20 HTR1B CRACR2B FAM20A EXOSC1 DUSP9 CKM GAR1 GLRX HES7 SDHC H2AC4 GARIN1B FGF6 GLCCI1 SENP5 DIO2 TAF1D CIRSR GINS2 TAF9 ZMPSTE24 PSMB3 FSCN2 INHBC MTO1 RBL1 PPP2R2A SOSTDC1 CPA2 MRPS10 RIGI SYNGR3 FBXO32 ZNF787 C9orf72 FGF7 SMPD4 DDIAS KLHDC7A SOX21 ZNF580 LY6G6C ABRAXAS2 POM121L12 ALOX12 GON7 GALR3 HAPLN4 PIBF1 AMD1 LEP ITGB8 PTPN4 SLC49A3 D2HGDH ACER3 GPR150 LRRC3B SCNN1D CPSF3 SEC23A LYPD6B LY6K STK3 AMH ATP6V0A2 C10orf88 PRLHR LCN12 KLK14 SLC35A1 NDC80 AHNAK SULF1 POLR3F SERPINE2 TYMS HOXC12 IL11RA SFT2D2 DIRAS1 GJC3 TEX13A TRAT1 TMEM117 AMELX RAX2 ADAMTS15 STXBP3 RBMXL2 ZNF267 PLPPR4 CTF1 ZNF415 DUSP2 C8G GJA1 PRSS50 ABRAXAS1 DUSP8 TUSC1 INHBA NSL1 JOSD2 BLM SLC26A7 OR2B11 FKBP9 ERI1 SKA3 GCGR NOP56 ANKS4B CNTD1 DNAJC9 LINGO4 CCNB1 DNAJC13 CARNS1 F2 DHH CCDC27 MUC13 PBK SLC7A7 NPM2 FOXD1 SHMT2 DRD5 ATP6V1B2 LSM5 LYPD4 PPID SLC40A1 TFAP2E COX6A2 EIF3E PIF1 VSIG2 CHMP2B STK38L ALYREF WNT6 ALDH1L1 TRIM17 GPR139 GLCE ACSM2B ESCO1 SFRP4 UBE2W TLCD3B ETNPPL GNG7 MSRB2 TANK LCE2A NUF2 RAB39B ACTL6B FUZ TXNDC12 JSRP1 HSPA4 ZNF611 KNTC1 ZNF26 MSX2 CLDN1 PROP1 RPS27L SCUBE1 GDF7 HOXD1 CRNN GPR25 ARHGDIG HKDC1 PLGRKT CARMIL3 DNAH14 ATAD3A MMP7 FCN2 TEDDM1 DHX9 PXDNL ZNF680 RB1 RAB22A MRPL52 LTBP4 SCNN1B STAG2 TMEM106B POLR1H TBX21 GEN1 DPH6 SIDT2 INSM2 NAE1 UCP1 CD109 IFI16 CALML5 TMC8 HSPA1B MBLAC1 TRIM31 PLAAT3 LCE1F PPIL3 TMEM160 CDK1 SACK1C VDAC1 ANAPC10 SDHAF3 INTS7 CDC50A RFLNA CCN5 HMGB2 SNUPN USP14 EEF1AKMT1 POF1B PUSL1 MAPK15 PPIC SNRPD1 CRYZ KCNK7 ALG1 CCDC107 EIF1AY PSMA5 NAP1L1 GBP7 CAPN13 PCDHA12 IFT88 CSGALNACT2 RAB31 TRMT1L GABPA ATXN3 FST PLAAT1 MRPS28 BMP8B MTERF3 PAM16 PHF6 GASK1B EIF1AX ANXA1 KRT37 GCLM C18orf21 PNMA6A CEACAM6 MASTL TBL1XR1 GUCY2C SAMSN1 SFRP2 ZNF696 PRSS33 KLHL31 JAG2 MXRA8 SCCPDH PRSS27 WDR45 CNTN1 FAR2 PANX2 SACS PDCD5 GPR32 GTF3C6 NAGA ANAPC11 BCAN RAD51 SMIM11 KIFAP3 CKLF CFTR TMSB4X ASIC3 YWHAZ IFIT1 JRKL CXCL11 HSP90AA1 GCNT3 HAT1 SIRT3 RBM41 MAP3K10 CABP2 DGKD SUZ12 VHLL CEP70 FCER1G DAB2 CALHM5 PITX1 VWA1 SSC4D SORD PROK1 PMEPA1 VGF SLC30A3 SNX16 RRAS2 MSX1 SPA17 CPNE2 RARS1 SKAP2 FGFRL1 BARHL1 ZNF675 ANKRD52 IFT38 RDH8 ABCE1 VWC2 GTF2H3 ARRDC4 TEDC1 UBXN2A TPPP3 GIPR TMEM14C ATP4B CDKN3 LDHD TMEM237 DEK GEM ESRRG HSPA1A RSRC1 GPR78 ALG6 BPNT1 PDZD4 GAL HMG20A ELMOD2 BFSP2 CARD9 TLR1 ADH7 ABAT SIRT7 PRDM13 MRPL18 ACTR6 MROH5 BEX2 IFT46 FOXO1 RPP38 CYP27A1 EIF6 MRPL46 ZNF614 FCF1 TAF7 OBI1 USP45 FUT5 CCKBR HYCC1 TMEM68 MOSMO CBFA2T3 SVBP INSM1 CHTF18 KCNH3 LIPA AKR1C4 DMRTA1 SAP30 IRF4 TGDS EMILIN1 RNPS1 B3GNT6 STIL RPS19 IRX4 SOX17 IFIT3 RFX5 FGF22 NTN3 ARL6IP5 FOXL1 KIF18A CLIC6 KDELR3 H2BC12 DIS3 SOBP RNF170 CASP6 NOVA2 AKR7A2 USP1 FIGNL1 EMC2 ANP32E BORCS7 SUV39H2 TMEM186 SFXN1 TMEM200A KIF11 SELENOV TMEM86B THY1 RAB33A RXFP3 RRM2B C1QL1 GPR20 CCL20 CTSO OSMR OPN4 POLR3G CALCA CTSL NEK11 MESP1 UBE2E3 HSF1 ANXA13 MAMDC4 CHST2 GPC2 MRPS14 NOB1 CDH15 STRADB IGFBP2 KCTD8 EFNA5 RAD51AP1 CHMP1B NMI IFIT2 CWH43 EMX1 PSORS1C2 TRIP13 COL2A1 CTNNBIP1 RAX LCN15 OXSR1 ZIC1 CIMAP1D LYRM2 IL17RB TXNL4B IDUA BARHL2 GATA4 KRABD3 POU3F3 DNAJC8 RBPMS2 CALCRL HACD3 IFT80 DNAJB4 SEPTIN10 ADAD2 MANBAL ALDH1B1 RRP15 HSPB2 ESF1 SMAD5 MYOF AQP4 OR1L4 SSBP1 CLDN7 TRIM21 CCDC59 SLC16A4 STX6 ESRRB DDX21 RNF126 MNX1 NUP133 ZNHIT2 SRMS ATAD5 BLOC1S3 PAK1IP1 IGFALS RPF1 RETN SACK1E GFRA4 AGPS DPM1 HOXB13 ZNF45 ITGA2 CMTM6 RPRML CHMP5 ZSCAN16 CACNG8 GCH1 CIP2A TBCB CLDN2 MFSD1 SLC17A5 YME1L1 TNNI2 DPP4 NDRG3 LSM8 IL15RA COL9A2 METRNL BCAP29 NTSR2 KIF4A PSCA CLDN12 ARRDC3 SIGLEC15 ACLY NLRP2 DACT3 TMEM216 E2F6 TSN CPLX3 B4GALNT3 NFIC SIAE RAP1A SOX11 XPR1 FCHO2 PLA2G7 LRRC40 DAAM1 PRKX PRR18 FAM131C PLA2G2F CHGA MSMO1 MIS18BP1 DOK7 SDHD TM2D2 PSMB5 POLA1 DTL DYNLT3 MRPL47 GAS2L2 LY96 FZD8 MMP17 GDA FEV UPK3B ORM2 RPS6KA3 RAP1B LYN LNPK TBXT IFI35 KIF2C UBL5 CFI CEACAM3 LY75 LRRC8D KCNK9 TNFRSF18 GATA6 ODF2L FERMT1 CLEC4E IQCC KLHDC8A ABCC5 S100A11 ZWILCH SMC4 LDAF1 IMPDH2 UBE2F CLRN3 PLA2G12A GOLIM4 FBXO5 RPL35A IFI44L SLC39A5 SESN3 PLPPR3 GPER1 DLK2 NUSAP1 DUSP18 KLK6 H4C13 SLU7 GHRL GNAI3 C10orf95 LOX ASPM KRT77 MGP CTU1 KIR2DL1 SPDL1 KRTAP5-3 IL40 CSE1L TMEM60 TMTC3 BCL3 LCNL1 IL17D RPE SEPSECS POLD3 PLOD2 FAP CACNG5 FZD6 NELFCD EPN3 ERF KCNG2 KNL1 TMEM106C CRIPT GAL3ST2 TEX10 SCAF11 C3orf38 ACSL4 TERT MSR1 MIXL1 KLC3 VPS26A CBFB GALP OSBPL8 CLEC2B MOSPD1 LURAP1L TMEM198 RBKS SIX6 PGM2 VASN PRRG1 MYB PACRGL TIPRL CCNJL NKAIN1 ASPN OR1E1 THBS2 CRTC1 CYFIP2 LTV1 QPCT PSMA4 OSR1 UVSSA RPS4Y1 CASK ISCA2 GHRHR UMOD RASSF9 NRG4 EPSTI1 PAIP1 TMEM144 PGM2L1 CEP20 ITGB3BP BHLHA15 TUBA1A MXRA7 HEATR5A ZBTB16 BRIP1 SRPK1 DNM1L ACAA2 FBXL8 FERRY3 IL36A ADAMTS13 TOR1B NRIP1 VPS37D CCDC126 TIMM17A MORN1 CIBAR2 KCNK18 DEPP1 GOLT1B LY6H SHOX2 PLA2G4A ASF1A SHCBP1 EGFL7 SPATA46 SERPINH1 NUDCD1 CDH22 UQCRFS1 SH3GL2 HBQ1 FTCD TFB1M PUS7L ZNF385B EMCN ANGPTL6 TRIM22 ARSL YJEFN3 CFAP410 STAMBPL1 MCUB CTSA TOP2A KIF2A CCNB2 EXOC6 ATP4A RMND1 CFAP184 WNT4 ANLN ZXDA GNG5 ZBED3 TMEM214 MOXD1 ZNF146 GGH ZMYND10 ATP8B4 HMMR ADH6 IGFL1 WDHD1 CA9 CEP170 TTK NYAP1 VBP1 KCNG4 CYB5B CPLX1 GJD3 OLFML1 CDHR3 SCT IDO1 TEX29 CBLN1 FAM177A1 CLMB FAM135A PTRH2 LCE3A EOGT GPR160 ENTPD1 CSF3 CASP1 FUCA2 SNAPC5 CHEK1 FERD3L CDH17 GPRIN1 APOBEC2 PHF21B CLDN23 METRN TRIM5 SINHCAF SHD CYP8B1 KRTAP10-1 CMAS KCP TSPAN3 SLC5A3 MYL12A GCKR OR4D10 ATP6V1D MORF4L2 GSTM5 UCN CCNB1IP1 ADRB2 MYNN SMC2 C20orf204 GPA33 NKX6-3 TFR2 CEP290 MEP1A MPHOSPH9 ORC3 HSPA8 NUDT18 REG4 SNRPB GLUD2 VAX2 SNRNP40 FOXD3 FAM177B NCCRP1 MIMS1 NEXN TAP1 POU3F1 SAMD9 G2E3 NIP7 GBP4 MRPL13 REXO2 HSD17B11 GCOM1 KLK11 ARHGDIA IMPA1 FAM209A PPP1R37 SRP19 SLC25A34 MOSPD2 FOXC2 N4BP3 PTPRCAP APLP1 PIGB CTNNB1 AHCTF1 LDAH DKC1 FNDC9 KITLG C1orf162 SOX3 ZNF747 ICAM5 ERG28 PNPLA7 IRX2 HLTF GSTA3 SLC35G3 FGF17 PTMA B3GNT7 CTAG2 SEH1L ABRACL COMMD6 PIGK PALB2 MYBPH CKAP2 CACNG6 SMC3 HEXB GPR180 DNAAF11 PGP COMTD1 ATP1B3 PYGB HDGFL1 PERP LEF1 IPO11 LGALS2 COX20 MMS22L GRN PLEKHS1 SCFD1 UTP4 TULP1 OSER1 PRSS38 LY6G6D CLOCK LAG3 TMTC4 REC8 ANGPT2 TXNDC9 HSPA4L KCNJ16 ARX RYR3 PSMB1 TMEM267 NEDD1 ABCC9 DNASE1L2 AOC1 ZEB1 SAC3D1 SERPINB5 KLF1 TMEM176A XRCC4 TYROBP ZNF579 RHOV FAHD1 PTPN12 CYSLTR1 CRLF1 PCDHB16 ATP6AP2 P4HA1 MORN2 PAM MAGED2 PPM1H THEM4 PPP3R2 KICS2 ATPSCKMT KRTAP10-7 GBP1 BBS10 POLR3C SLC25A32 OLFM4 LGR5 ZFP1 IL17REL MINPP1 PRR7 CAP2 PRR11 KRT84 SLC25A40 SPATA17 TMEM190 OLR1 INTS13 C1GALT1 CYS1 MAST4 POMC ABCG2 CITED4 MEMO1 SNAPC1 TRIM32 PNMA2 POU2AF1 UACA ACSL5 GPRC5A GSC2 KLF2 RNASE2 OCM2 CIB2 HEPH ACER2 ADGRD2 PPIL4 TPMT SLC27A2 RNF2 PLSCR1 DLX1 APRT ZC3H15 DPY30 BET1 MICU2 TMEM62 NUP107 FBP2 CEP57 HNF4G GNAT1 NET1 PRR35 TM4SF20 IFT52 ROCK1 THUMPD2 FOXO3 RAB23 KLF14 AHNAK2 JPH4 KMT5A ZNF771 C14orf119 TMEM50B NOLC1 CTDNEP1 PSMD1 KRT32 GRIA4 STRBP BRSK2 GPR62 CRYGC COL7A1 ZNF208 MCM8 C5orf22 ISM2 PLEKHH3 PRSS57 PLA2G2E PLS3 TFPI POT1 RPLP0 OSBPL7 TMEM45A MBTPS2 HOXC9 CDKN2D RCN1 ZNF524 HSPH1 GLT6D1 FYTTD1 SIVA1 CALU JOSD1 MYO1B LYPLAL1 LURAP1 TMEM45B CCDC116 GUCY1B1 PRDM16 ANKRD49 ALG8 FGA TPK1 CENPF PEX13 UTP11 FAIM TECPR1 SMC6 SI CAPN9 FBLN2 CROCC LPAR6 SDR9C7 PSMB7 SMOC2 CTSS ZNHIT6 MIER1 CDK5R2 HELLS DNER VSNL1 CHCHD1 NUP43 CPAP SSTR1 METAP2 LKAAEAR1 LYPD2 FKBP1A MAPK8IP2 ABHD13 GALC PWWP3B PRXL2A PAICS CENPK ISLR MYL5 TAFA3 MSANTD4 RADIL GALNT9 NDC1 DRICH1 CDC6 BANP ADRA2C ZNF253 KCNQ1 CRB3 SLC9A3 HTR1E RIPK2 PLXDC2 UCHL5 ENTPD6 PKIG RHBG CUL4A HSPD1 CORO1C COL4A5 RIOK2 HHATL LAPTM4B PRDM12 BRCA1 PSMA3 TCF15 FRMD1 ECT2 ANKK1 TKTL2 GHSR SLC35D4 EMILIN2 CDK2 TMEM121 FIBIN SEMA3A ADHFE1 NUDT5 TCTN3 ZNF470 NCAPG DGCR6L TPBG SIGLEC11 FOXD2 H1-7 DRD4 AZU1 CST1 GSC NUP155 AIRE H1-5 MTMR11 TBC1D31 MYOC ADGRB1 IRX3 MRGPRD GGPS1 IFNAR2 KCNE4 CHRNA5 TMEM71 NATD1 CHORDC1 SIX4 PLBD1 MXD3 NPTX1 DUOX1 MMD CYP11B2 PIK3CB EFCC1 LZIC GUCA1B MUC17 PYDC1 PRIM2 NMRK2 PFN2 CYP21A2 CYP2S1 IFIT5 DSCC1 CD7 MACC1 KRT86 SSX2IP CCNQ CKS2 OMD CRYGN UBE2D1 LMNTD2 ARHGAP11A CREG1 SPSB4 NPPC KRTAP10-12 KANK3 SEC61G EXO1 GALM KCNB1 SPARC NBN RIOK1 NRL BMI1 LZTFL1 MTRR LYSMD3 OXER1 S1PR5 C1orf35 TEKT4 PUS1 TMEM134 CALHM1 GCA TLX2 TSNAX NRTN CKMT2 EFTUD2 CLDN4 GLIPR1 C17orf75 GPT COA1 CXCL10 GREM1 RPRM KIF20A LTC4S PARD6A TMEM121B RAB26 ANO7 POLK KIAA1586 RFC3 TMEM158 PCOLCE2 TUBG1 FAM171A2 TASOR2 F7 TIMP1 BBS4 SERPINB8 MAL HAGHL LCE5A NSMCE2 KIF20B MLF1 CXCL14 LRRCC1 UTY UTF1 PRDX5 SLC38A6 CASP5 KCNV2 KIFC2 PM20D1 FCGR3A WDR86 UXT KLK9 MRPL22 DDX3Y F2RL2 TCERG1L ABHD17A OTOS TMEM200B NOC3L MINDY2 ALDH3A1 TASP1 DLGAP2 RTKN2 PCLAF EPHA3 EPCAM CFB HAUS6 ZFX ITPKA GARIN4 ZNF775 TMEM145 LYPD6 IFITM1 SNCB

Column: JCMM-22-5743-s006.xlsx-GSE63089-Gene
Caption: normal samples. Significant DEGs were then filtered out from each GEO data set (Table **S2**)  Click here for additional data file
Genes (429): OLR1 CCKBR HKDC1 CEMIP LAMC2 CYP2C8 TMPRSS2 CLDN3 BUB1B RCN1 H2BC14 IFI30 FBP2 INHBA PIK3C2G MT1M PIGW ASB11 CKAP2 KIF23 FMO5 SULT1C2 GEN1 LIFR FCGR3A COL6A3 HOXB13 PRC1 NDC80 TFF1 NUDCD1 RDH12 EPHB2 LEF1 TRIM50 SPP1 MKI67 RTKN2 KIF14 OLFM4 VIL1 CLDN4 TOP2A BRIP1 SMIM11 TMT1A COL5A2 CCNQ MYOC GKN2 RBPMS2 CCNE1 RFLNA FAM177B CTSB TIMP1 VCAN SCUBE2 GCNT4 CEACAM6 KRT23 TPX2 CAPN13 POLD3 KNTC1 FOXM1 PSCA SPINK1 CDCA2 GINS1 PARPBP SULT1B1 MUC13 ECRG4 MAL ETNPPL SLC26A9 KIF4A ORM2 GUCY2C KLF2 H3C2 ANLN DPT TFF2 RFC3 TYMS PGA4 MMP3 KIF11 FAM111B ELAPOR1 ADAM28 LYPLA1 CXCL17 CLDN1 B4GALNT3 PLA2G2A SLC26A7 MASTL CDH17 GPX3 KIF2C CNTD1 SPINK4 RAP1GAP PLAU GAS2L3 ALDH1A1 MUC17 RAD51AP1 POPDC1 AZGP1 CKB COL1A1 LIPF CKS2 NDC1 AURKA TNFRSF11B AKR1B15 EGR1 TRIP13 H1-5 HEPH AADAC ADAM12 PTTG1 CYP2B6 PDILT ZWILCH CKMT2 SLC39A5 CASQ2 ATP4A NCAPG SCNN1G DEPDC1 CXCL8 C6orf58 COL3A1 AKR1C2 DKK1 PDK4 HGF PDSS1 ETV4 ACSM6 BTG2 BUB1 FCGBP ADIPOQ SCNN1B GHRL SKA3 CDKN3 CXCL10 P4HA3 CKM ESRRG NOX1 THY1 H4C13 ECT2 GRIA4 CCL18 GPX8 MYB COL1A2 MT1A CDK1 DUOXA2 VSIG2 CEP55 SLC28A2 H3C11 PCOLCE2 ACADL CEP170 SOX21 PLAAT2 ANGPT2 SGO1 MEP1A BORA FGA DIO2 RNASE2 GINS2 KLK6 ENO1 ATAD2 ALDH3A1 MAP7D2 KIF15 TGFBI FOSB HBB SRPX2 KCNJ15 TM4SF20 ERO1B AKR7A3 FBXO5 MT1X SPAG5 ITGA2 DLGAP5 FABP4 SLC9A3 H2AC4 PBK TMED6 FAR2 PGC SYTL5 ACER2 FGD6 ARSL CENPI GSTA1 PLA2G1B RRM2 LYPD6B DSCC1 CA2 SPDL1 GGH VSIG1 MT1G NME1 CSE1L SCGB2A1 CST1 CHGA SLC5A5 BRCA2 BGN KIF20B WDHD1 MYH11 SPARC KCNE2 EXO1 FBXL13 KIF18A GPRC5A MYO1B NRG4 GJB2 CCNB1 CWH43 GKN1 CHI3L1 AGT PLK1 FAP REG1A LTF DPP4 CCNA2 PLEKHS1 ADGRG7 MMP12 BCAS1 S100P ADTRP HAPLN1 SULT2A1 ZBTB16 PI3 NUP107 ZWINT FUT9 FAM3B PI16 DMBT1 LOX CHEK1 POPDC3 MMP7 CXCL5 HTR1B CXCL1 MMP1 UBE2T KCNJ16 PRKDC CDC6 MELK ASPN TRIM29 HELLS SLC1A2 APOBEC3B KNL1 SOSTDC1 ANXA13 TMEM100 CCNB2 SHCBP1 TTK TTR H2BC3 AQP4 H3C3 CFTR CENPF RSPH1 NUF2 SCML1 SLC6A14 ADHFE1 POGLUT2 ADH1C CDC45 LGR5 ATP4B CDC20 HMMR COL12A1 MACC1 SULF1 IL18 SINHCAF SLC9A2 CLDN18 SLC2A12 CPA2 DNAJC9 SPC25 CHRNA5 PCLAF KRT7 ARHGAP11A OLFML2B CIP2A SERPINB5 SLC3A1 CHIA FERMT1 CAPN9 ASPM REG4 HPGD DGKH CCL20 EPCAM NCAM1 SLC60A1 TCN1 C16orf89 CXCL9 H1-1 KIF20A DEPDC1B LYVE1 STIL CLRN3 PDIA2 SNRPD1 FANCI CALHM5 SFRP4 GC CCKAR BRCA1 UGT2B15 PRR11 FHL1 SLC27A2 SST GPR155 MUCL3 NUSAP1 RAD51 DTL DDIAS JCHAIN MCM8 CA9 ADH7 CFD CYSTM1 CLIC6 CPS1 PRR4 CENPK RECQL MT1E S100A10 MIS18BP1 RUMY4 LUM LIF CEACAM7 MAMDC2 LACTB2 PLA2G7 HOMER2 PMEPA1 THBS2 KRT20 SMC2 EPHA7 CLDN7 DNER MSR1 ANXA10 APLP1 FKBP1A TNFRSF17 NAA25 NCAPH ASAH2 CYP2C18 C4BPA DUOX2 APOBEC2 KLK11 DSG3 MCM10 ADH1B MFAP2 CST2 VEGFD F2RL2 ATAD5 MMP10

Column: JCMM-22-5743-s006.xlsx-GSE79973-Gene
Caption: normal samples. Significant DEGs were then filtered out from each GEO data set (Table **S2**)  Click here for additional data file
Genes (771): AMPD1 PRELID2 FGG SALL4 GCNT1 STX12 FBXO32 UPP1 SLC18A2 TMPRSS5 NUP88 JPH4 DOCK3 DPYSL3 NEDD4L ASPN RUMY1 NNMT BYSL STK32C CDC25A ARHGEF28 SMIM22 ACADL TRABD2B RUVBL1 POLR3K FGA DDAH2 GRAMD1C CENPL RFX6 FAM3B CLUL1 GRIA3 COL6A3 DDX60 SACS TMEM266 SLC5A5 THBS2 LAMA4 CYP4F12 HAPLN1 FOXC1 CPVL CPXM1 FGD4 XXYLT1 CYP2S1 IL13RA2 C9orf152 HIKESHI SLC2A12 COL3A1 KLHL23 RDH12 GPX8 ZSCAN31 TMEM161B GUCY1B1 MFGE8 DNAJC12 HS3ST3A1 SLC26A9 PLPP4 GATA5 CLEC5A CNTN3 ALKAL2 IGFBP7 POGLUT2 VSIG2 CLDN16 KIF14 MT1M TFPI2 EXD1 ADIPOQ MCM10 VSTM2A PEX6 MMD LRP8 PFN2 MYOC IQGAP2 SUGCT UPK1B PKDCC SULT1B1 CXCL17 AMIGO2 SYTL1 TNFRSF12A POFUT1 NID2 KERA LIPF EMILIN1 KLF4 FSTL1 FRMD6 SELENBP1 HEYL STS PGC BTNL8 MT1G SCARA5 GDPD1 FJX1 DACT1 PRRX1 FSTL3 CBR3 PROS1 CCDC68 RUSC2 HSD11B1 CCDC8 C1GALT1C1L CA2 FN1 RETSAT HPGD COL18A1 BHLHE40 SERTM1 MXRA7 TEAD4 THY1 SEMA3A ZNF365 PDLIM7 CHGA PDE3A AKR1C1 AADAC CAMK2N1 H4C5 BPIFC UBE2E2 FMO4 GFRA2 XK PLPPR4 MMP16 CDH11 PLEKHA4 DISP1 PCDHB7 UBE2T OLFML2B KAZALD1 RARRES1 KCNMB2 SLC16A4 THBS1 IL3RA ECT2 HGF MAL KLHDC7A GPR42 OASL FZD2 PM20D1 CHIA TMEM92 PLCE1 HMGCS2 COL7A1 ACER2 GREM1 NEFH S100A2 ARL9 CSDC2 MEST CORIN PRR16 MADCAM1 RGS4 NTN4 MT1F ADGRL3 COL4A2 CSMD3 CYP3A4 KIF15 SACK1D CFAP74 NDC80 CCL26 RHEBL1 SCNN1A NKX3-2 CRISPLD1 ARHGAP11A CCL18 CSHL1 CYP3A43 SPHK1 ITGA2 CAPN5 ADH7 MSR1 PMEPA1 IDH2 FBXO39 SOSTDC1 PLXDC2 SRPX2 CAPN13 CYB5A CSPG4 ZNF57 PBLD EDNRA CHRNA5 HSD17B4 IL32 PRC1 CTSZ ABCC5 FOXA1 PMFBP1 SFRP4 SGK2 HMCN1 GSTA3 LUZP2 AKR1B10 ALDH6A1 PDLIM4 COL12A1 TENT5A TIMP1 KCNJ15 RTKN2 COL1A2 FHL3 CDCA7 SLC5A6 CYP2C9 IGFALS ORC1 GAB4 GAREM1 KRT80 PSAPL1 CAPN8 ARHGEF37 LUM SLC16A7 SMPD3 AKR7A3 FGFR4 CENPW DKK2 MYO1A CYP3A5 SMIM5 ZBTB7C VEGFC SELENOM SPINK7 PPM1J EPHB6 WIF1 PLEKHG5 CDHR2 RASSF6 CPB1 PDGFRB SPP1 GPAT3 PRRX2 IQCJ-SCHIP1 ACSF2 C1orf116 NCAPH RAB27A CYP2C18 DAPK2 PGA4 FOLR1 CELSR3 RNF212B TBC1D31 FAP TGFBI HERPUD1 ENPP6 C6orf141 HSPG2 PLBD2 COL1A1 HPCAL1 AZGP1 FKBP7 ACP4 KRT20 PLA2G1B GUCY1A1 GASK1B SPATA17 SLC26A7 AGPAT4 CKS1B MYRIP TM6SF2 KRT6B NR3C2 B4GALNT3 TST MTARC2 ANGPT2 CCDC78 FNDC1 CIDEC DNER SYNC KIF26B CST2 LANCL3 PLIN1 TMEM220 HOXB7 TMEM125 ULBP2 COL11A1 CTSL HDAC4 COL6A5 MT1H MGAM UBL3 ATAD2 SCIN SPTSSB ADTRP CPA2 PDK4 FANCB PLLP TFEB GSTA1 STIL CAVIN3 FBN1 C1orf210 GDPD5 KIF20A EPHX4 FCER1G SSTR1 HOXA13 SLC9A1 PPFIBP2 NKX2-2 DHRS7 CYB5R1 DDIAS MT2A ADAM28 CCNB1 SELENOP CHN1 INSC ANXA8L1 LOC100652777 LYPD1 ADAMTS2 MFAP2 APOBEC2 ANKRD52 COL5A1 AQP4 BDH2 CBR1 CYSTM1 LIFR GGT6 PER2 CDKN3 CSF2 GKN1 LRRC31 HES4 SLC41A2 CTHRC1 DRD5 ITPKA NLRP3 NQO1 CAPN9 DEPDC1B LOXL1 PXMP2 SPOCK1 PIK3C2G RAB27B SULT2A1 PRELID3A C1orf198 HOXA1 TMOD2 CEBPB MLLT11 BLNK CDH13 ABLIM1 ANKRD22 FMO5 FLRT3 COL5A3 SECTM1 DGKK CD79A CST4 C3orf80 TMEM95 MKX VSIG1 SGO2 TRIM50 GPRC5C ATP13A4 GNB4 TNFRSF11B MUC5AC NKX2-3 HDC AFAP1L2 ATP8B1 COL2A1 CYFIP2 CYP2C19 WFDC11 GOT1 DSG4 AEBP1 CFAP20DC CCN6 SYTL5 COMP SYTL2 SLC25A34 FBP2 LY6E TPBG SERPINH1 LRRC32 F2RL1 MYH10 RNASE1 DEFA4 TMEM45A TRPA1 CALD1 ERLN BCAS1 ACKR4 SLC26A4 HAPLN4 LINGO1 ITGA5 OPCML TMPRSS6 ROBO1 ETNPPL SCN4A CCDC160 LTF RORC DNMBP QPCT DGKD CHPT1 PTPN5 FA2H SLC39A10 TMED6 TPRG1 DTL CCN4 TNFRSF25 VCAN SPINK13 ALDH2 NEK2 ARL11 CKM CLEC11A RAB31 ADA SCNN1G KCNQ1 HTRA1 PALD1 HHIP UBE2C CAP2 MT1HL1 PGCKA1 CDHR3 PNLIPRP2 NMNAT2 STX19 SLC5A9 CPNE4 RAB26 LILRB1 RPRM COL8A1 CDH3 MT1E KIF2C SIGLEC9 CEP55 GUCA2B TOX3 LYPD6B CWH43 MUCL3 QSOX2 WNT2 PTGR1 CNTD1 COBLL1 MATN3 GATA6 COL4A1 CDC25B LDHD SELE TFAP2C CD109 MAGI3 SERPINE2 NPTX2 PCSK5 IRS4 GPX3 CT83 GRB14 KPNA2 NKX6-2 ADIPOR2 OSR2 ALDH3A1 FKBP10 ETNK1 EPPIN-WFDC6 GRINA KCNK10 HOXC9 ATP4B VILL TMPRSS2 RAB37 S100G ADORA2B APOC1 ARPC1B TRIP13 CCL3L3 PDPN GPR78 SPINK2 CPLX1 CRYL1 KCNA3 NRP2 HOXA10 SULF1 ADH1C CST1 SLC2A2 AHNAK2 TUBA1A COL10A1 TMEM171 PTPRH CAVIN1 MAOA PGBD5 CDS1 HOXC6 PTER MTBP RBM47 ENTPD5 PPP1R36 ASPHD2 KLRB1 EPB41L4B COL5A2 ELOVL6 ACSS2 BGN TREH MXRA5 HEPACAM2 TACC3 ISLR ASPA NR0B2 TIMP2 ATP4A LGALS1 CA9 LNX1 KCNJ16 BMP2 ESRRG IGF2BP3 CALHM2 SH3GL2 TMEM238L P3H4 PDILT PLAU TMEM100 CTSK PADI2 MACIR ALDH1A1 CFHR4 KBTBD12 SULF2 TREM2 TDRD9 CLDN1 MYF6 TUBB6 HOXC11 BCAT1 GC NOSTRIN SPARC ALDOB TENM4 HADH KIT FOXS1 SH3RF2 PYM1 MELTF ZNF114 TMEM158 GKN2 DUSP14 SLC9A2 SCNN1B STRIP2 MDFI DPEP3 WASF1 CKMT2 TNFAIP6 FBP1 CCKBR FPR2 CHSY3 ADAM12 RELL1 PGRMC2 RNASE4 DIO2 BHLHA15 SLC28A2 AHCYL2 HCFC1R1 DNAI1 PAQR8 CLDN23 HOXC10 NUAK1 SIGLEC11 RNF128 BRS3 ANGPTL3 TAFA5 JCHAIN SLC14A1 PPARG SNX10 ETFDH IGFBP4 NUF2 KLF2 PLCB1 ADGRG2 ASB3 SHOX2 ZNF883 FCGBP GPNMB KCNJ13 COL8A2 VMO1 MRAP2 PRRG1 TNFRSF9 ARRDC4 LRRC66 PTGFRN SGK1 SIDT2 AUNIP SMC1B LOX ALCAM MT1X MAD2L1 ESM1 PDGFD FAM20A ARL13B SULT1C2 STYK1 PGS1 CFC1B TNFSF4 IFT56 CMTM4 SMIM24 NOX4 ELAPOR1 APOBEC1 PKIB SOX2 GHRL OSMR PLAAT2 CSTA ADH1A S100A4 BMP8A DCAF12L1 FAM124B ANG PIWIL2 ADRB2 EDDM3A IRX5 SIGLEC15 ALDH1B1 PEX11A EPN3 GCNT2 KCNE2 GPD1L SLC60A1 FAM167B SERPINF1 TRIM6 INHBA TRIM74 AJUBA DEPP1 GRIP2 DOK5 KIAA1586 CHAD CLIC6 ADHFE1 CIP2A
